Gene lists read by software from the paper's tables and supplementary files (Rummagene). Names were converted to human gene symbols, whatever the organism studied; row order is not kept.

Genes (8): METTL3 METTL14 KAT2A GAPDH VIRMA FTO WTAP ALKBH5
Column: 41598_2025_Article_2129.nxml-Table_1-Gene

Paper: PMC12098893
